Gene lists read by software from the paper's tables and supplementary files (Rummagene). Names were converted to human gene symbols, whatever the organism studied; row order is not kept.

Genes (116): ACTG1, ACTN1, ACTN2, ACTN4, ANPEP, ANXA1, ANXA2, ANXA3, ANXA5, APOA1, APOA4, APOB, ASAH1, ATP6AP2, AZU1, B2M, C3, C4A, C4B, CALR, CANX, CASP1, CD63, CDH17, CFB, CFL1, CLDN4, CLDN7, CORO1B, CORO2A, CPNE3, CREG1, CSTB, CTNND1, CTSD, CTSG, CTSS, DPEP1, DSP, EEF2, ELANE, EPX, EZR, FLNB, FLNC, FTH1, FTL, HSP90B1, INF2, ITGAM, ITGB1, JUP, KRAS, LCP1, LGALS3, LPL, LTF, LYZ, MME, MPO, MSN, MUC15, MUC16, MVP, MYH1, MYH13, MYH2, MYH3, MYH4, MYH6, MYH7, MYH8, MYH9, MYL3, MYL5, MYOT, NCSTN, NDRG1, NEB, NPM1, NPTN, OLFM4, PDXK, PFN1, PHB2, PKM, PLA2G1B, PLEC, POF1B, PRDX2, PRDX4, PRDX6, PRG3, PRSS3, PRTN3, PSAP, RETN, RPL22, S100A11, S100A12, S100A8, S100A9, SERPINB6, SERPINB9, SLPI, SRI, SURF4, TF, TLR2, TSPAN1, TTN, TTR, TUBB6, VIM, VNN1, YWHAH
Column: spectrum.01466-22-s0007.xlsx-Table__S5-Unnamed_1

Genes (267): A2M, ABHD14B, ABHD3, ACTG1, ACTN1, ACTN2, ACTN3, ACTN4, ACY1, AGT, AMY1A, AMY2B, ANPEP, ANXA1, ANXA11, ANXA13, ANXA2, ANXA3, ANXA4, ANXA5, ANXA7, AOX1, APOA1, APOA4, APOB, APOD, ASAH1, ASAH2, ATP6AP2, AZU1, B2M, BSCL2, BTN1A1, C3, C4A, C4B, C6orf58, C9, CA2, CA4, CA6, CALR, CANX, CASP1, CASP6, CD63, CDH17, CES2, CFB, CFL1, CFL2, CGN, CKB, CKM, CLDN4, CLDN7, CLPS, CLRN3, CMPK1, CORO1B, CORO2A, COX4I1, CP, CPA1, CPA2, CPB1, CPNE3, CREG1, CRNN, CS, CSN2, CSN3, CSTB, CTNNA1, CTNND1, CTRB1, CTRB2, CTRC, CTSD, CTSG, CTSS, CYCS, DCD, DCXR, DEFA5, DPEP1, DSP, EEF2, ELANE, ELOB, ENO1, ENO3, EPPK1, EPX, EZR, FAH, FAM151A, FAM3C, FASN, FBN1, FGG, FLNB, FLNC, FLOT2, FTH1, FTL, GDA, GKN2, GLRX, GRN, GSDMB, GSDME, GZMA, H2AJ, H2AZ2, H2BC15, H3-3A, H3-3B, H3-7, H3C12, HBB, HDLBP, HK2, HKDC1, HLA-DRA, HP, HSP90B1, HSPA1L, INF2, ITGAM, ITGB1, ITIH4, ITLN1, ITLN2, JUP, KALRN, KRAS, LALBA, LCN1, LCP1, LGALS3, LGALS4, LGALS8, LMNA, LPL, LPO, LTF, LYZ, MAL2, MB, MEP1A, MEP1B, MFGE8, MGLL, MME, MPO, MSN, MUC13, MUC15, MUC16, MUC2, MUC4, MUC5AC, MUC5B, MVP, MYH1, MYH13, MYH14, MYH2, MYH3, MYH4, MYH6, MYH7, MYH8, MYH9, MYL3, MYL5, MYOT, NCSTN, NDRG1, NEB, NPEPPS, NPM1, NPTN, NSF, NUCB1, OLA1, OLFM4, PBDC1, PDXK, PEPD, PFN1, PGA3, PGM1, PHB1, PHB2, PI3, PKM, PKP3, PLA2G1B, PLEC, PLIN2, PLS1, POF1B, PRDX1, PRDX2, PRDX4, PRDX6, PRG3, PRSS2, PRSS3, PRSS8, PRTN3, PSAP, RETN, RNASE4, RPL22, S100A10, S100A11, S100A12, S100A14, S100A6, S100A8, S100A9, SDCBP, SDCBP2, SERPINA4, SERPINB6, SERPINB8, SERPINB9, SERPINC1, SERPINE2, SERPINH1, SERPINI2, SFN, SFXN1, SFXN3, SLC6A19, SLPI, SNX9, SRI, SULT1A2, SURF4, TAGLN2, TF, TFF2, TFF3, TKT, TLR2, TMPRSS15, TREH, TSPAN1, TSPAN8, TSPO, TTN, TTR, TUBB, TUBB6, TUBB8, TXN, UBC, USH1C, VCL, VIL1, VIM, VNN1, YWHAH
Column: spectrum.01466-22-s0006.xlsx-Table_S4-Unnamed_2

Paper: PMC9784762
